Paper: PMC3276076
Source: Rummagene, which extracts columns of genes from supplementary tables. Genes are given as human symbols even where the study used another organism, and not in the table's order.

Column: jcmm0015-0014.nxml--Gene
Caption: most of these target molecules of miR-196 have not been confirmed with experimental approaches. **Table 2**  Experimentally verified target genes regulated by miR-196HOXB8HOXC8HOXD8HOXA7HOXB7ERGHMGA2ANXA1S100A9SPRR2CKRTS
Genes (9): ANXA1, ERG, HMGA2, HOXA7, HOXB7, HOXB8, HOXC8, HOXD8, S100A9
